Paper: PMC11831233 (part 13 of 20)
Gene lists read by software from the paper's tables and supplementary files (Rummagene). Names were converted to human gene symbols, whatever the organism studied; row order is not kept.

Column: NIHMS2052781-supplement-6.xlsx-LNCaP_Intron_2408_QIII_genes-LNCaP_Intronic_QIII_genes
Genes (2398): SLC9A1, LDLRAD3, CREBBP, IPO13, GLUD1, RPA1, MGAT1, SLC16A6, ATP6V1A, MAF, MCCC1, EEF2KMT, LANCL2, LNP1, TOR3A, DLAT, PHKG2, LYPLA1, APTX, SELENOF, CABLES1, USP7, PLEKHB2, HS3ST1, AP1M1, NAA25, GCLM, OSGEP, ZMAT1, FAM111B, CYP2U1, SPPL2A, CREM, USP9Y, NSF, DDX10, STIM2, SPAG9, RAP1A, POM121C, TRAPPC13, SUPT16H, PSPC1, INTS10, TMCO4, RPN2, CCT2, GTF3A, KHDRBS3, ATAD2, NIPA2, DYNLRB1, SNRPC, CCT8, ARHGAP5, AFG1L, USP1, EIF4G2, ATP1B3, CLIP1, PFKFB2, ARCN1, SS18, CCDC85C, HSPA14, C6orf132, LPCAT1, HPS3, TBC1D13, SLC46A1, MMGT1, RAB9A, XRN2, PSMC1, ZNF267, SMC1A, USP45, HTT, SIDT2, CDR2, SREK1IP1, MAP3K7, DGKB, METTL2B, RRP15, TCP1, TMOD1, GTF2E1, MTHFR, SLC39A11, CMC2, GRSF1, HSCB, CD163L1, TOLLIP, MRPL23, HSPA9, TRPM8, HSF1, LSM3, FBXL22, NDC1, MIPEP, FAM13B, MED13, TRIM24, LETM1, SEH1L, SETBP1, ATG13, H2AC6, MRPL58, POLR2A, EFTUD2, NDUFS2, ABCC4, DCAF1, CCT5, MAPRE2, MAN2B2, KGD4, FBXW8, EXOC3, RUVBL2, NARS1, SOAT1, NADK, MAP3K3, WIPI2, SLC39A9, RCN2, NUDC, GTPBP6, MCM10, RPS6KA3, CBY1, XTBD1, UGDH, DKC1, GLCCI1, FAM204A, LONRF2, LSS, CEACAM19, SLC29A2, CEP20, CAMSAP1, PEX13, TANK, APOO, TMEM260, PDCD4, WASHC5, CDC42BPA, TMEM79, FAM117B, GNAQ, PPP2R5D, DGUOK, CDC42EP3, KPNA4, MARCHF8, SNX19, ARL15, DNMT1, TTC9C, AKIRIN1, URB2, GOLGA3, THSD4, SLC20A2, DCAF6, HACD2, TMEM53, CNOT12, MTCH2, PDE10A, AATF, ATP5PB, BMS1, EIF2AK3, TMA7, CPE, ABCB10, UTP14A, EVI5L, OTUD7B, CDYL2, EXOC5, PPP2R5E, NDFIP2, MRPL48, SLC25A38, ZNF2, SLC71A2, MRTO4, SGPL1, SH3BGRL, PEX26, NEK1, SACK1F, USP16, ESF1, CSMD1, PHF14, GFM2, IRF3, TXNRD1, FASTKD1, SPAST, C9orf78, SNRK, KLHL20, DBF4, UTP11, PHACTR2, TNFRSF10B, DPM2, NR1H2, PSMC2, DDX3X, HOMEZ, FAM199X, MZT1, PSMD11, ANKFY1, MPC1, ZFAND3, EHBP1, SLC25A42, NOP58, RANBP3L, CCZ1, CNOT2, STK10, FANCL, ITSN1, MYO19, GAK, DNAJC10, ACOT8, LCMT1, BCR, ZNF232, SLC30A6, ABHD10, TNRC6A, CNOT4, IDH1, SMAD9, TMEM64, ANAPC1, WASHC3, ARID2, MXD1, SLC25A20, ITPR1, PITPNB, GIPC1, TAF3, ZSWIM6, RHOA, DDHD1, PCSK7, RAB11FIP2, NPLOC4, CHMP5, ARPC2, LSM14B, IQGAP2, LARP4, ZNF140, PRMT2, ARL2BP, TRAM2, SNX2, RAB1A, ARHGAP28, G3BP1, SLC12A2, KCMF1, CTTN, FHOD1, RAB27A, GREB1, ZBTB2, SERINC1, PTER, ARF1, IL6R, PPIL2, SEC23IP, SGF29, GPR157, BICDL1, ELL2, PDZD8, FBXO16, ALDH18A1, LGR4, GORASP2, TMED9, TOMM70, AFG3L2, JADE2, LIMCH1, XPR1, FAM169A, FBXL18, CHSY1, NUDT5, SEMA4D, ARHGEF37, SLC4A7, WDR70, BABAM2, ERN1, NDUFAF6, ACTN4, HIRA, ACTR3, FYRD1, ANAPC13, RUBCN, PPP2R5A, FARSA, ATG4B, SZRD1, RTCB, CKAP2L, FUBP3, OXSM, SSH1, REEP5, PTPA, PNN, CDC14B, CDCA8, HPS5, DHX9, CRADD, NOLC1, MFSD8, RMND5A, AGPS, MMAB, INTS8, MTO1, NAT1, PRPF31, CAMK2B, ABAT, SH3YL1, SRGAP3, APEX1, PILRB, GSR, NCOR1, EHD1, PRCC, MED24, VDAC1, F8, ALG5, OSBPL5, ATF5, CRKL, SMPD4, RRP12, ZNF367, ZNF14, CUL2, PPP1R10, CGGBP1, ATP6V0A2, IQSEC2, ATP5PF, MFAP3L, ZNF512B, CCDC186, DNTTIP1, NACC1, LMNB2, CPEB3, AGTPBP1, CHD8, SSB, RBX1, TRUB1, ITPKC, ZNF75A, SACK1D, RP2, NDUFAB1, STIP1, NFYA, TFB2M, HNRNPA0, TPMT, COLGALT1, APOOL, GAR1, SLC9A2, MTPN, RPTOR, NDUFB3, NFS1, ZFR, B2M, PC, POLD2, RPAP3, NBPF1, TBC1D10A, SHROOM2, USP10, CNOT6, API5, PI4KA, HNRNPM, PSMD1, UMPS, RBM10, SNRPB, EHHADH, FHDC1, TMEM222, SART1, SPAG7, TIMM23, HAUS1, WDR82, ZNF726, YBX3, UBL3, DNAJC7, COQ6, MAPK1IP1L, UBXN2A, MFAP1, POLB, ZNF326, ZNHIT6, EIF3B, GRK6, MTRES1, NAMPT, CCNT1, SMS, RHOD, HAUS2, CHD4, MED10, AHSA1, LARP1B, NPIPB4, BFAR, INTS7, MRPS12, GYS1, UIMC1, SNX3, GATAD2A, TBCA, ARL8B, TERF2, GOLPH3, TFE3, GET3, CAPZB, SWI5, PPM1D, RASSF1, EXPH5, TSEN54, BCKDHB, CFAP44, GYG1, YBX1, DNA2, ETFRF1, RTN1, MFN1, NDFIP1, NAP1L1, SLC7A6, YWHAZ, AAGAB, CSKMT, ARSD, GLRX3, IL1RAP, AKIRIN2, ZWILCH, FBH1, RC3H1, CPD, GPC6, ZNF428, GEMIN2, EPHX1, SFT2D1, MTFMT, AVL9, PPA1, ARPC3, GCSH, PPP4R1, PDCD6, AP1AR, FAM120A, GNB1, UBE2G2, TENT4B, TACC1, ZNF282, ASCC2, THRAP3, LAMTOR1, SDHB, LRRC47, EPHB2, MTMR9, IP6K2, DBN1, RXRA, ZNF37A, PPP4R3A, ARHGEF4, SAFB2, GLYATL1, RB1, TP53INP1, CNOT9, ARHGAP18, EARS2, MYH14, SLC39A6, SNRPG, MAP2K3, GNPDA1, SPRYD7, SEC24C, CDC40, RDH13, TNFRSF10A, ATAD3B, UBR5, WBP1L, WDR53, SNU13, FKBP5, TMEM179B, ATXN2, YRDC, POM121, AGL, VAPB, HSDL2, TTC8, CPSF7, RAB3IP, LSR, JMJD6, RC3H2, ALG3, KLHL1, WAPL, NMNAT1, MRPS15, OSBPL3, DHX33, PRKN, ZNF398, TOR1AIP1, UBE2N, NDUFB6, RGL1, ULK1, SLC25A23, RREB1, COTL1, NOL8, DUSP14, ATL3, PTP4A2, KAT5, BCL2L1, STXBP4, MTNAP1, FAM135A, NUFIP1, GNAI3, REPS1, EIF4EBP2, MAGT1, KXD1, NOTCH1, HERC1, ENC1, APPBP2, FAM86B1, MAU2, UBAP1, ZFP64, TAF12, ADAM23, NUBP1, CHD7, SH3PXD2B, NSFL1C, HABP4, BRF1, MTCL2, LMAN2L, ATP2B4, DNAAF2, FBF1, GSPT1, GNAI1, NLRP2, ABCE1, ANKEF1, BBS4, TMEM128, STAT3, PICALM, SPTY2D1, ZBTB16, PGLS, RHOU, TAB2, CARS2, PRPF6, IL17RA, PPP2CB, PSME3IP1, TARS1, DAG1, MRPL4, SMG5, PIR, AMFR, BRMS1L, PUS7L, TDG, GPN2, CDC6, MAP1B, BAZ1B, RAB23, KPNA1, DCAF4, SLC30A7, SLTM, GOPC, TASOR2, COPG1, NT5C2, SASH1, UTP6, SSX2IP, FDFT1, NELFCD, GTF2A2, ATP5F1C, HK1, PRKAR2A, PREP, NCAPG, GLYR1, COPS3, LSM5, SNX1, HSP90AA1, PANK2, MARK2, TUBA1C, CLN3, WASHC2C, DNAJC16, HAT1, ATN1, DPM1, MTMR1, MLEC, HNRNPR, MIER1, STK38, DNAJC2, GRPEL1, PLXDC2, SELENOS, SAMHD1, ZNF668, TMCO1, SEPSECS, MAP3K4, FSAF1, UCHL5, FLAD1, AFDN, ATP6V1H, U2AF1, UBE2G1, FAM220A, SLC38A12, PIGK, SHLD2, IK, RBM18, SCML2, GLMN, UGCG, ANKRD28, GNS, SRBD1, VDAC3, CDC42, NCBP1, TAF6L, UBE2E2, PRPF8, SS18L2, TYW5, GTPBP8, NAA50, ZNF124, RBM19, CCNE2, KIF5C, BICD2, BCAS1, INTS15, MECP2, AAAS, ATP6V0D1, ST14, ZHX1, PPP4R2, KMT5B, WDR25, USP20, SF3A3, CLTB, NUP210, ZC3H18, CWC15, LACTB2, PHAX, EFCAB14, ANKS6, ANXA6, ENY2, FAM168B, SELENOT, FOXRED1, DDX39A, VPS4B, GTF2B, NETO2, DOT1L, EHMT1, HMGN3, LEMD3, PLOD3, IPMK, PEX14, FYCO1, PDLIM5, ATP9B, B4GALT1, NOL11, MKKS, WRAP53, RHPN2, TARDBP, YTHDF3, ARHGEF12, GBE1, DHX30, ZPLD1, UTP4, TPM1, TMEM242, SCARF2, IDH3A, SCAF4, KANSL2, EIF2S1, GAN, HERC3, ARHGEF19, KIF1A, SEC23B, PSMD8, FOCAD, PHRF1, ANK3, TRMT1L, FASTKD3, COPS2, PCNX1, SLMAP, PPP6R2, MRPS18B, PCMT1, C1QBP, YWHAQ, PSMA7, ZHX2, IP6K1, PIP5K1C, PWP1, TMBIM1, FZD3, NEK6, COX15, KIAA0232, NANS, GLS, NF2, TAB3, AIF1L, RRBP1, KPNB1, PRMT1, IRX3, UPF1, CCDC12, SLC39A14, RABEPK, TMEM192, NUP42, SLK, MAP2K4, ATP6V1C1, AP1G1, GPCPD1, MAP1LC3B, WDR44, ATP6V1E1, ZNF777, GNA12, MDC1, GAREM1, AARS2, NAA15, EZR, ATG2A, TRAPPC8, SRP68, HSPA4, PAOX, SMCHD1, ARPP19, BAG1, TNFRSF21, CNDP2, ABHD12, MALT1, TST, ABCD1, XRCC3, C6orf62, PIGG, NECTIN1, FAM216A, SMARCA5, RINT1, C16orf46, THAP12, TUBD1, PAPOLA, JUP, XRCC5, TRIM33, ZC3HAV1, SPPL3, TMEM63B, UBE2D1, ZNF771, SLC25A33, GARIN5A, CHPT1, MYO5C, TMEM167A, SUPT20H, TFDP1, SBNO1, RPAP2, RIPK1, HACD3, PPP6R1, TTC21B, UBE2D4, GLE1, RCC1, KCTD13, BSG, SRP54, FAF2, POP1, TONSL, UVRAG, MOGS, PARN, NDUFAF5, MAP2K1, RTCA, TTC38, EVI5, PPHLN1, TTLL12, IPO5, PRMT7, NIN, ALG14, CHAF1A, RPP14, VRK1, BACE1, PPM1H, DHRS4, SMIM19, MDN1, YIPF1, PRPF3, HDAC3, PARVA, DIMT1, MYO1D, SLC35B1, DYNLL1, DNAJB11, CCT3, ARF4, CPLANE1, SRRT, WDR1, PSMA3, CDC123, SMAP1, HADHB, MTHFD1, LRRFIP2, NDUFV2, MAEA, CDC27, CRYBG3, ADARB1, MBNL1, SLC9A8, TMEM184A, TBC1D22A, ELOVL7, MYO9B, NXPE3, NCOA5, SLBP, SLC37A1, PHB1, CIAPIN1, MVB12B, TRAPPC6B, PSMB7, DHX15, BCCIP, MTMR14, DCBLD1, PUDP, MALSU1, MYL12B, DNM1L, MAST4, NVL, CRYL1, ADAM9, NOSIP, PPP1R12B, NFIC, KRI1, ABRAXAS2, JPT1, PSMD13, VMP1, AP2A2, PPM1A, IFRD1, AP2S1, VIRMA, ZNF394, PIN1, TIPIN, CCT6A, NEMP1, AP5Z1, ZNF253, COL4A5, SORD, RBM17, SDC2, SNTB2, SLC25A19, P4HB, GMEB1, SNX30, MTMR12, DDIT3, WDR3, NT5C3A, C3orf62, PPAT, HNRNPF, REST, DNAAF5, METAP1D, MTPAP, KCTD1, ZZEF1, OPA1, ERMAP, KRCC1, ZNF875, LYN, APBA2, NELFA, SKIL, TRMU, KIAA0319L, NCOA2, CAD, ATP5MJ, GALNT10, GTF2H1, CBX3, POLR2B, HM13, PTPN2, ELOC, ASCC3, KARS1, PCGF6, PPIB, PPTC7, EXTL2, ATP6V0A1, PPP1R13B, GMDS, ABCB8, BTBD10, ANKRD11, FUCA2, TAF8, DRC9, UBA6, TMEM267, ANKRD17, DHX38, EYA3, BSDC1, AP2A1, PSMA5, NIBAN2, HARBI1, PPFIBP1, GBF1, EIF5, LTV1, ACSL3, H2BC12, ZNF200, TMEM165, DOCK7, PTGES3, VAC14, ATP2B1, LYRM1, RAB1B, NAP1L4, SEPTIN7, VPS33B, PTRH1, USP54, SEC62, DHRS7B, TBCE, HIF1A, GULP1, REXO4, NSUN3, TENM1, ACVR2A, PAFAH1B1, CYB5R3, CAMTA2, TEP1, MTERF3, MTMR2, GPD1L, PPP1R3F, TBCCD1, ADAP2, CRY2, TLK2, MRPL15, KLHL18, SLC25A32, NT5DC3, STIL, COA7, ERLIN2, EIF4A1, C19orf12, WARS1, HIPK3, LSM4, POR, ACSM3, GPR107, CD320, CHUK, PPP1R7, CDK1, TEAD1, RNF146, LYSMD3, MINDY2, PRKACA, CADPS2, PAXIP1, CDCP1, EHD4, CHIC2, CHORDC1, EEIG1, MTMR6, TJP1, PLCXD1, NDC80, ABI1, RBM28, ACER3, SAMD4B, TMED5, NOL10, MRPL42, NIPAL2, PIGN, RSL1D1, GOLIM4, SCPEP1, NFYC, KIFAP3, ABHD6, SEMA6A, ACTR3B, CDC23, MRPS11, STX2, ARMH3, CERS6, TK1, ZNF354A, MEF2A, RFWD3, PPM1B, CSTF3, FLNB, SPATS2L, GCH1, PPP2R2D, TRDMT1, INTS12, ENOX2, UBTD1, YME1L1, RIMOC1, LRRC61, MAP4K4, PGS1, SLC25A16, IQCB1, PNPLA6, MELK, ZNF786, SKP1, ATG16L1, METTL2A, DNAJB1, BPGM, HMGN5, TRMT10A, TNFAIP8, AGPAT3, DDB2, MAPKAP1, BTF3L4, CSTF2, TBL1X, PRIM2, LIPA, C11orf58, DAP, SLC12A9, PPM1L, ASB8, ACTR1B, TSR1, SF3B2, PABPC4, USPL1, SOCS4, PRDX3, ADGRG1, ZNF16, GTF3C2, GLIPR2, FECH, PDXDC1, EZH2, ENOPH1, INPP5A, MME, KRT8, SNRPD1, OS9, RAB35, DIP2B, RRN3, FAH, YBEY, GSKIP, EIF1AX, ETFB, SAT1, SLC4A1AP, TMEM38A, LIMS1, NOC2L, EIF3K, ANGEL2, TRUB2, RAB18, FAM91A1, NDUFAF1, MINK1, POLR3E, BAHD1, PLA2G5, GAA, ZDHHC21, XPO1, KIF13A, YIPF2, UBA3, TCAIM, SLC25A25, ARMH1, ITGAE, TSC2, HDAC2, DUS2, TFG, PDIA3, CDC37L1, ARHGAP1, TICAM1, TBCD, DNM2, VAPA, SNX29, SUGP1, RFX7, ITPK1, B3GALNT2, CCNT2, TRIP13, CUX1, PMM2, COG4, SYAP1, MFSD12, SLC35B4, CHCHD2, DBNDD1, HNRNPA3, NDUFS8, GPN3, YJU2B, FRMD8, DTNBP1, PGAP6, DHCR24, TM9SF3, PTBP3, UBE3C, GTPBP10, RBM25, DMXL1, IFT43, STX4, AXIN1, PHAF1, UBE4A, CEBPZ, NUCLEOLIN, CAMK1, FAM3C, SLC66A2, POLR2D, PARP11, RAB10, NXN, POLA2, ZFX, CIAO2A, RNF168, LAMC1, TNPO1, KCTD10, VPS53, MYLK, TMEM62, RIOX2, QNG1, KAT6A, BLVRB, ZNF440, NIPBL, SPATA18, SELENOP, RAB14, ADPGK, AP1M2, GHR, HSPA4L, HGS, CANX, CNBP, KPNA6, HACL1, TRIO, R3HDM4, NFATC3, MACROH2A1, ILKAP, FRYL, PARVB, STRAP, TOP3A, NAPA, BCLAF1, TEX10, DEXI, PEPD, MSMO1, MRPL18, OPA3, SMIM13, GAPVD1, RNASEH2A, PEX10, POLG, ZNF566, CLASP2, ATRIP, FAIM, UEVLD, PAK2, BMP2K, ATP7A, ATXN7L1, CGN, PAFAH2, MYL12A, SSBP3, PPIP5K2, JAKMIP1, UBE2O, POLR1B, NUS1, TUT7, DPP8, TYW1, RAMP1, TBC1D24, ST7L, SIRT1, GUCY1A1, RANGAP1, C5orf22, HNRNPD, NUP155, SPOP, NR1H3, LIMK1, SENP5, IPPK, HYCC1, TMEM87A, COX6C, IPO7, DDX46, PITPNA, GTF2E2, CPEB4, RACGAP1, GTF2A1, PEX1, L2HGDH, SHANK2, NUTF2, ANKRD27, CAB39, SRA1, KIAA0513, KCNN2, RMI1, URGCP, RPA2, NUDT19, ANKS1A, RALB, TMCC1, NDUFB4, IGHMBP2, PTRH2, ZNFX1, CDH1, AMN1, UBE2V2, ATP6V0E1, EDA, PON2, TRAFD1, RWDD4, ARIH2, CASP3, LRP3, MRPS33, MLYCD, STOX2, CCM2, ZNF746, UBLCP1, SRPK1, ZC3H13, CRLS1, SELENOI, SMAD6, KDM5C, PLAA, SHMT1, DNAJC3, TMEM237, MAP7, SPRTN, WDR20, PISD, NUP43, USP33, FDX1, ACTR2, SMN2, HGSNAT, PDE3B, RCC2, OCIAD1, UQCRFS1, HEATR3, TUBB, DHRS7, TMEM164, TAF13, ALKBH8, KHDC4, CALM1, ZNF736, LAMA3, AP3S1, SKIC8, FAT1, NUP160, LTAP1, ADD1, MPPE1, C19orf47, NDUFA8, CHP1, PRKCH, POLR3G, MAGI3, WDR33, ZNF335, SIPA1L2, ZCCHC14, PUS7, EDRF1, RHBDF2, SMU1, PRKDC, ZCCHC9, CEP164, FAM229B, ZC3HC1, BRCA2, ESRRA, NCEH1, INTS9, IMMP1L, PML, NOM1, NRP1, TOMM40, DDX24, ETF1, HARS1, MCM8, MBOAT7, TADA2A, GID8, ELP2, C9orf40, UBE2J2, ROR1, TXLNG, PRR14L, GON7, SEC24B, TYW3, MAP3K9, MAP2K2, RELCH, DAD1, ORC4, PIKFYVE, KPNA3, SUPT5H, CD2AP, DSG2, APC, CYFIP2, DENND5B, CSRNP2, SMARCA4, ASAH1, QRSL1, GINS3, NUP54, TLE1, SCP2, FBXO4, CYTH1, VCL, EEF2K, HYCC2, DROSHA, ECHDC3, PPP1R8, EMG1, GNL2, XIAP, IPO11, TMEM131, SDC3, TGS1, QRICH1, PDCD6IP, AFG2B, SPTAN1, CNNM4, WDR43, STXBP5L, PPP2R1A, RTF2, CTNNB1, TTI2, WDR5, SEC16A, ABCA3, GLO1, RAP1GDS1, TM7SF3, YTHDC2, PVR, HPS1, TTL, HS2ST1, DHX29, PALS1, RNF11, GINS1, HELZ, MRPL20, SEPTIN9, EXOC7, CENPL, SC5D, TIMM17A, CCT4, TPM3, MAOA, NBN, CDS1, PARP2, MGRN1, TRIP11, NAA60, NHSL1, POGLUT1, AKAP8, HMGCR, FNBP1, FTSJ3, RSPRY1, ABCC1, DIDO1, RUVBL1, PITHD1, ENTR1, DIAPH1, AKTIP, DGKZ, ZNF708, ATP10A, CYB5A, TELO2, CDIP1, ASL, NMRK1, WDR12, ABHD17B, RAB21, SEC61B, CAP2, EI24, MTMR4, TIGAR, SUZ12, FAR1, ZNF274, YWHAG, HAUS6, RBBP4, TIMM44, UBE2I, PPFIBP2, RIOK3, SLC43A2, EIF3J, SLC36A1, TESMIN, CASZ1, YTHDF2, ACTR10, SARAF, PIK3CA, EMC8, RRP7A, KPNA2, MTRF1, ABCC5, GPATCH11, PPP6R3, EEPD1, ZBTB43, IVD, FOXK2, TXNL1, RIOK2, ARHGAP17, GFM1, FERMT2, PLD3, MVK, ACBD3, BMPR1A, CFAP263, TBC1D14, VPS13A, BLTP2, SLC44A2, KLHL8, ENDOV, USP39, DDB1, LARS2, AMMECR1, BAG3, PTCD3, PPFIA2, PTS, TMEM116, UBE2L3, CHCHD3, CHM, TBC1D9, SRGAP1, ZNF251, RSU1, LRPPRC, CHMP2B, STARD3NL, GALNT1, SESN1, UCHL3, SLC4A4, VCPIP1, TBPL1, NAA38, GOSR1, GALNT2, DDRGK1, NPTN, QSOX1, FAM76A, DDX31, DPP3, OSBPL11, DYNC2H1, WDR81, URM1, ATP6AP2, ARL6IP6, PSMB3, SUB1, KIF21A, FERRY3, ANLN, AGO2, CTNS, VEZT, VPS26A, POLA1, RETREG3, SAFB, ADCY9, TIPRL, OGFOD1, EPS15, USP32, SUPT6H, XRCC6, ANXA11, SEPHS1, NRIP1, SFXN2, ZRANB3, SEPTIN10, JOSD1, SCYL2, ACBD5, ATAD3A, PDSS2, GPD2, SUFU, FOXRED2, CYB5B, MICU2, TET3, HUWE1, RABEP1, GDI2, TACC3, CDK19, ZNF143, C15orf40, MRPS23, OSBPL8, DNAJC13, RRP1B, GNL3L, IFNAR2, MSN, USP22, SYNCRIP, MYDGF, OSTM1, RBL1, MBTPS1, NOL9, NKIRAS1, EIF3I, CNIH4, ADGRL1, AGGF1, BRAP, SP110, HEATR5A, XPO6, GSS, LRR1, ACYP2, ARFGEF2, CEP104, PGD, CYRIB, C14orf119, VKORC1L1, TANGO2, CSPG5, REV3L, MTF1, NCAPH, TXNDC11, CAAP1, TRIM35, VCP, SLC30A5, STRN3, DFFB, VPS18, USB1, ECSIT, TMEM168, PERP, LMBRD2, TEX264, ARID1A, LMNA, DDA1, UQCRH, TPD52L1, MED9, SACM1L, CARMIL1, ENTPD7, PA2G4, CMAS, THNSL2, PYGB, USP9X, FCSK, SEMA3F, RANBP3, ZNF25, MED15, LIFR, CSGALNACT2, NDUFB1, FNDC3B, P3H4, TTC1, BRIX1, PFDN2, MPC2, MAP4, ZFP41, GBP2, HDLBP, MDH1, SLC26A11, EIF3A, MCM5, LCOR, KDM2A, PFAS, EIF3M, HAPSTR1, DENR, LIMK2, OSTF1, SMIM20, SAE1, SART3, RNF40, TEN1, MRPL45, ANKRD13C, KLK15, GGA3, FBXL17, MRPL1, WHAMM, TOM1L2, RNGTT, GOT2, USP37, CLPX, CLUH, MCM6, CUTC, ANK1, FRK, SMIM14, NUP98, NUP153, CAT, EMC3, MYO1B, ACADM, GOLGA2, UNC13B, SIPA1L1, HOMER2, FBXO22, NLN, SLC25A13, EIPR1, NRBP1, TBL2, RNF19B, PAK4, ITGB1BP1, POLDIP2, DDX1, KAT6B, PPARGC1B, PSPN, CARNMT1, CYB5R4, HSPD1, BZW1, YY1, UTP18, KLHL15, TCERG1, ABCD3, NDST1, R3HCC1L, ZBED11, CMC1, FCF1, FKBP1A, TSLIG1, ZFAND6, MPHOSPH10, RAF1, BLNK, RFC2, NUP58, CLASP1, NDUFAF8, ATP2A2, MED13L, TRIM37, ERCC4, HINFP, PUS1, SMAD1, ANXA4, RAD51C, MARVELD2, PSME4, SNAP29, TMEM9B, PPT1, GOT1, COQ10B, BAZ1A, HADH, COMT, ITSN2, R3HDM1, CPSF3, ELL, MYH9, MAP3K5, ZNF569, SLC15A4, CEP350, CYB5D2, AFF3, TRIM26, CROT, TXNL4A, REXO1, PDAP1, MMS19, SHQ1, UBE2Z, LPXN, TSTD2, MPHOSPH6, WWC3, SYTL2, LYRM7, IGF1R, RIOK1, MAK16, GNA11, PITX1, PCNA, CCDC6, BROX, AKAP10, XPNPEP1, TCEA2, PAIP2B, RXYLT1, CPPED1, ARPC1A, CCDC47, TMEM50B, ORC5, AKAP1, PRMT5, CISD1, SLC35A5, METAP2, GRAMD2B, DHDDS, PSD4, MC1R, LRRC8B, CDC7, SUMF2, DYNC1LI1, SEL1L, COA4, AP5M1, ZKSCAN5, ARPC5L, ZDHHC7, LMX1B, CCND3, SACS, MRS2, SPRED1, SETD1A, TDP2, IFTAP, PHTF2, CEP192, ATP8B1, RAE1, ETV6, MTCH1, CEP43, ITFG1, POLR2G, PXN, IDE, FBXO15, ADCK1, ZZZ3, METTL8, ITGAV, STARD3, ZNF347, HNRNPLL, RABIF, LRRC8A, ZXDC, FKBP15, TRA2A, SLC35H1, YJU2, CS, GSTA4, CHKA, ZC3H7A, PNPT1, MLXIP, AURKA, GGPS1, CLTC, BTBD1, NDUFAF2, CSE1L, STXBP3, ERBIN, TMX3, PSMD12, FEZ2, PIP4K2A, CUL3, INPP5K, TRIP12, ARMC8, SRM, UBA1, SFSWAP, CUL1, TNRC18, RPRD1B, TIMMDC1, CNOT10, TFEB, FRS2, CTBP2, RPL7L1, TGFBR3, UBP1, EBNA1BP2, MAPK1, KIAA1671, TBCEL, ME2, BICRA, QTRT2, HDAC4, DHX57, ZMPSTE24, RNF126, NPRL3, FBXO33, UTP20, CLCN5, TOP2B, OLA1, UNK, TYK2, ZCCHC10, POP4, EFR3A, MED27, GSK3B, TAOK3, SIRT6, EP300, PPM1G, HNRNPA2B1, CD99, METAP1, PTDSS1, TXNL4B, PCNP, CINP, SHKBP1, DNAJC11, PMEPA1, LRRN1, PRKAG2, LRRC20, MTM1, ATP5F1B, SLC33A1, MCM3AP, SUMF1, PTPN1, SLC6A6, PCDH11Y, RAC1, ZNF329, LTN1, UBE3A, ARMC7, MYBL2, COQ7, SNX4, GRB2, SPA17, TNPO3, STX18, DTX2, NAA20, DDX19A, CPT1A, EOGT, VAV2, MAP7D1, SNRNP70, PCF11, MICALL1, AACS, RNF115, C19orf25, SET, MTOR, UNKL, HNRNPK, MRRF, PPM1K, MFN2, RITA1, ELP3, DNAJB6, PRPSAP2, KIF18B, TUFT1, ZNHIT3, ODC1, UNC50, BEND3, TXN2, UPF3A, MARCHF7, ANAPC7, KIAA0586, EXT2, PWWP2B, DDX21, NUP205, PDE9A, KLHL42, ZNF641, RABL6, ZC3H8, PAFAH1B2, SH3RF1, G3BP2, TRAPPC3, MBOAT2, PEX3, TMX4, NUP85, PPM1F, ASF1B, DDX52, C1orf21, AP3D1, CBLB, VPS36, DSCC1, TXNDC12, PKNOX1, DHX34, SAP30BP, TCTA, MIDEAS, RIMKLB, DTWD2, TALDO1, ACO2, COMMD6, WBP4, PHLPP2, DSTN, NOP2, STARD7, ATP5MC1, TCAF1, LMTK2, ERICH1, HNRNPU, TMEM184B, TRIP4, PHKB, ATOSA, CAMSAP2, GPR158, LLGL2, TBC1D25, RAB22A, FUS, ZNF239, NAGLU, ADPRS, RBM47, ACSF3, PDSS1, NOP16, FLYWCH1, CLINT1, FOXO1, RETSAT, HERC4, LMF1, ZC3H4, PARG, PKN1, CCDC71, RBIS, SGMS1, MR1, SEMA3C, MEAF6, SANBR, MTX2, UBE2K, ARHGAP35, HAUS8, TMEM131L, CMTR2, POMP, TBC1D23, CHAMP1, ZC3H14, KANK2, SLC35F2, USP14, IRAK4, TADA3, SLC7A8, PASK, PRDX6, RBBP6, NEDD4L, ZFYVE27, AFG2A, ZDHHC14, CEMIP2, RAP1B, MOCOS, NFX1, PBK, SMG6, TMEM38B, ANAPC5, CAPN7, MBD2, UQCC1, CTR9, KAT8, TRIM36, ZNF30, EAPP, RNF185, PAFAH1B3, RNFT1, PSMC6, RPAP1, PTOV1, SIPA1L3, APLP2, EFCAB11, ORC2, TSLIG3C, MCAT, AGFG1, RNF10, CAPN13, CNTLN, COBLL1, PDIA6, SAMD12, IDI1, MRPS35, HMOX2, WASF1, BCAR1, POLR1A, PACS1, MDM2, TOR1AIP2, IARS1, ID2, OGFOD2, UBR1, IREB2, ELK1, TIGD7, ZCCHC2, UBE2B, ARHGAP32, IQCK, STK40, UFD1, OGDH, ACOX1, SGPP1, SYNJ2BP, SOBP, SFXN5, ARID4A, OGG1, WNK1, DHX37, SLC35B3, ATP5ME, TMEM248, CAPNS1, MRI1, PLPBP, KDM4B, SCRN3, CCDC124, HNRNPC, DNAJA3, SNRNP40, AFF1, RBM23, PTK2B, CAPZA1, USO1, SEC61A1, EIF4E, RNFT2, KANSL3, PIK3R3, CTNNBL1, LAD1, PARP9, PSMF1, GATB, ZDHHC5, EWSR1, NCLN, RHEB, RNF4, RNH1, DMAC2, RBBP8, SKI, PRRC2C, POLR3A, GTPBP4, BMPR2, ATG5, NSUN2, DCP2, LPCAT3, MAP3K1, ITGB5, UBAP2L, PPP1R12A
